Paper: PMC11012408
Source: Rummagene, which extracts columns of genes from supplementary tables. Genes are given as human symbols even where the study used another organism, and not in the table's order.

Column: ijms-25-04056.nxml-Table_1-Increased
Genes (20): ACSL6, ADD3, ADGRL3, AQP4, COL1A1, DPH6, ELOVL6, FLI1, GIT2, GJA1, IFI16, MAP3K5, MAST4, MMP1, PDE1A, PTPRZ1, RHOBTB3, SFRP1, SYTL4, WDR26
